Gene lists read by software from the paper's tables and supplementary files (Rummagene). Names were converted to human gene symbols, whatever the organism studied; row order is not kept.

Genes (105): AHSA1, APOL6, ASB8, ASPHD2, ATG4A, ATP5MK, AURKC, AVPI1, BCL7A, BPIFC, BRD1, BRF1, BSCL2, CHD3, CMAS, CORO2B, CRIP2, CRISPLD2, CYP2A13, DCUN1D2, DDX27, DEXI, DNAJC7, EARS2, EPCIP, FERMT2, GATC, IGLL5, IPO5, IRF8, ITGB7, ITIH6, KCNE3, KLRF1, KRT37, KRT79, LAMA5, LGALS9, LGI1, MAOB, MCRS1, MKKS, MMP7, MRPL27, MRPS35, MT1E, NBR1, NCOA5, NDRG3, NHSL2, NIPA2, OR1G1, OR4D1, OR5P2, PAQR4, PCSK1N, PFKL, PGK1, PGPEP1L, PICK1, PNLIP, PRPF19, PSMA3, RAB40A, RAB8A, RIN1, RND1, RORA, RRAD, SCRT2, SEC11C, SEC23A, SFXN4, SHISAL1, SIRT6, SLX1B, SMNDC1, SNAP23, SNX29, SPOP, SPRYD7, SYCE2, SYNGR4, SYT17, TCN2, TFF2, THOC1, TM9SF3, TMBIM4, TMEM219, TMEM229B, TP53INP2, TPT1, TRIM49B, TRIP11, TRUB1, TTC6, UCP2, VTI1B, ZFAND6, ZFP64, ZNF10, ZNF101, ZNF430, ZNRD2
Column: 43587_2026_1200_MOESM4_ESM.xlsx-Table_S9-gene

Paper: PMC13577920
